Paper: PMC9485579
Source: Rummagene, which extracts columns of genes from supplementary tables. Genes are given as human symbols even where the study used another organism, and not in the table's order.

Column: Table_5.XLSX-DEGs-Screen_for_significantly_different_gene_files_DEGs_based_on_adjusted_P-value_0_05_and_log_fold_change_FC_1; Table_5.XLSX-Expression_profile_of_DEGs-Expression_profile_files_of_significantly_different_genes_DEGs
Caption: done to comprehend the related signaling pathways and important biological functions involved in DEGs (**Supplementary File 5**)  Click here for additional data file
Genes (81): ATP1B3 BATF2 C11orf96 CA14 CCL11 CCL18 CCL19 CCL2 CCL8 CCN2 CCR1 CD14 CDCA2 CEMIP2 CORO1A CXCL1 CXCL10 DDIT4 DHRS7C DIPK1C E2F8 ETNPPL F13A1 FAM167B FCER1G FCGBP FCN3 FPR1 FRZB GNMT HBA2 HBB HOPX IDO1 IFI30 IGSF6 IL17RB IL3RA IL6 LTBP2 LTF MFAP4 MID1IP1 MOG NAP1L3 NGFR NPPA NPPB NR4A2 NR4A3 OGDHL OMD OSMR P2RY13 P2RY2 PIK3R1 PLA2G2A PLAU RARRES1 RGCC RRAD S100A3 S100A8 S100A9 SCN2B SELE SEMA4B SERPINA3 SFRP4 SLC22A4 SLCO5A1 SOCS3 STAT4 TFPI2 TIMP4 TMEM71 TNFRSF11B TSC22D3 VMP1 ZBTB16 ZFP57

Column: Table_6.XLSX-hubGenes_MMturquoise-9_candidate_key_genes_of_the_turquoise_module
Caption: mechanisms during cardiomyopathy progression. A total of 1,281 gene sets were enriched (q <0.05, **Supplementary File 6**)  Click here for additional data file
Genes (9): CCL2 CCR1 CD14 CTSC FCER1G IFI30 PLA2G2A S100A9 SERPINA3
